Paper: PMC8748879 (part 2 of 2)
Gene lists read by software from the paper's tables and supplementary files (Rummagene). Names were converted to human gene symbols, whatever the organism studied; row order is not kept.

Column: 41467_2021_27722_MOESM3_ESM.xlsx-Significant_Prots_GO-Unnamed_4
Caption: Supplemental data 1
Genes (356): ABCE1, RPS3A, WDR6, PYCR1, RPL3, RPL7A, RNASEH2B, MATR3, ESYT1, GOLGA2, RBBP6, NOP2, PRPF3, DDX49, RBM27, EXOSC10, ALDH18A1, POM121C, ATP2A2, DHX9, CCT7, CDC5L, EEF2, PSMD3, FUBP1, DHX29, RPL26, SMAP2, GART, CTPS1, SKIC3, SMC1A, TRIP4, SMARCA4, CCAR2, CSDE1, ZC3H15, FXR1, PFKL, PLRG1, SFPQ, PEG10, EMG1, HSD17B4, MYO6, EXOSC3, AP2B1, MS4A1, POLR2B, PWP1, MBNL1, SON, NUFIP2, LARP1, ACP1, HNRNPH1, ILF2, RPS2, RPS15, NUP205, SART3, CSNK2A2, BCLAF1, HNRNPF, USP10, YBX1, CCT2, PYM1, FBL, YTHDF2, SRPK1, RPL23A, RBM14, DKC1, ILF3, UTP14A, ATAD3A, LSP1, STAU1, MYH9, KPNA2, SCYL2, CHERP, MYO1G, AGO2, RPS5, DDX18, PNO1, CDC73, EIF3A, SKIC2, ZNF598, EWSR1, ZC3H11A, RPS3, HNRNPA0, SND1, SF1, XRN2, COPA, MCM5, RPL24, DDX1, NONO, RPS17, UPF1, MYO5A, MTREX, CLINT1, G3BP1, EIF2A, GAPDH, HYOU1, NOC4L, PIP5K1A, AGPS, DDX23, GFPT1, EIF2AK2, NUP214, LYAR, DHX38, HEATR1, UPF3B, NUP153, MOV10, RPS24, TRMT2A, DDX5, SF3A1, SNRPD1, TRAF1, FRG1, RPL5, TSR1, PWP2, HSPH1, RNASEH2C, KIF5B, RPL10A, FAM120A, HNRNPUL1, IGF2BP1, EXOSC2, CRYZ, MCM6, COPB1, TRIM25, EIF3B, MYO1E, U2AF1, ACAT1, AQR, CCT3, PRRC2A, ANKRD17, CCT8, AIMP2, TAF15, SRSF1, ANKHD1, MYO9B, RPS19, LARS1, KHDRBS1, DNAJA2, ALYREF, SRP68, MTHFD1, YTHDF3, ZFR, RBM10, LRRFIP1, PABPC4, AP2A1, EXOSC6, ARHGEF2, EIF4A1, RIGI, NOL6, PSPC1, PLD1, ZC3HAV1, SNW1, CPSF7, NUP133, PPP1CC, PFKP, HNRNPM, CCT4, CARM1, MYBBP1A, PHGDH, SLIRP, SNRNP200, RBM5, RPRD2, RPL9, SNRNP70, DIS3L, PUM1, RPL7, RAVER1, COPB2, MCM3, NUCLEOLIN, TBL3, HUWE1, POLR1A, POLR1F, WDR36, TNRC6B, TCP1, DIMT1, FUS, CLTC, RASAL3, DNAJA3, DHX37, IGF2BP3, PIP4K2A, RPS4X, CCNT1, MKI67, HSP90AB1, ASCC3, RPS12, RPL4, UBA1, EIF4G2, DECR1, DIS3, PNPT1, PLCG2, RPS9, SLC25A12, NIFK, RPL13, ATP5F1C, EIF3D, SFXN1, PRKDC, PRDX5, IPO9, TNIK, DDX17, NPM3, RTRAF, ATP5MG, TSLIG3B, NAP1L4, WDR3, PA2G4, DAZAP1, RPS11, HSD17B12, NSUN5, ATXN2L, EIF3L, TFG, NPM1, NUP98, RPL12, PRMT5, RPS25, SRP14, CS, RPL17, PSMD2, METAP2, SUPT16H, TCOF1, GCN1, NUP160, HADHB, PDCD11, EIF3C, HSPA14, FLII, RTCB, LBR, CAPRIN1, POP1, MX1, EXOSC9, DHX15, PRPF8, AHCY, RPS6, RNF213, HSP90AA1, CSNK2A1, HDLBP, CAD, CHD4, FARSA, RPS10, NOP58, RBM4, NAT10, SAMD9, PABPC1, MTHFD1L, PRMT1, RPS14, RPS7, PLEC, LARP4B, PTBP3, PRKRA, DHX36, EFTUD2, MYL12A, STRAP, CCT5, NKRF, DHX30, GNL3, U2AF2, SLC25A6, TSLIG3A, RNASEH1, DDX3X, SUPT5H, PTBP1, LRPPRC, SNRPD2, FASN, ACLY, EIF4G1, POLD1, EXOSC4, RBM15, POLDIP3, DDX6, RPL13A, WARS1, G3BP2, CSNK1A1, RAB7A, NUP210, RANBP2, PRPF4, SMC6, NUP155, POLR2A, MRPS7, OAS3, XRN1, DAP3, MTDH, PRPF31, UBAP2L, RACK1, ABCF1, YTHDC2

Column: 41467_2021_27722_MOESM3_ESM.xlsx-RHTurboID_Categories-Unnamed_1
Caption: Supplemental data 1
Genes (1457): NR2C2, MFAP1, TCF7L2, HOXC4, TOX4, EBNA1BP2, ILF3, HMGXB4, RPS4X, RPL5, RBM5, ZBED4, IMP3, IRF2, PDCD11, DVL2, PPP2R2A, PTBP1, YY1AP1, CTBP2, MAP9, CENPF, SERPINB3, RFX5, TRIM28, BBX, BPTF, HOXB9, NKX2-2, ZFHX3, UBN2, BNC2, ZMYND8, RTF2, KPNB1, PPAN-P2RY11, RPL29, UNG, RBM25, KDELR2, HEATR1, SUPT16H, TRIM25, EIF4G2, TGM1, MECOM, REV3L, LARP7, KPNA1, DDX10, LRCH3, CKAP2L, CKAP2, NCBP3, MPP1, TPX2, DIMT1, PHC3, ALKBH5, USP1, XRN2, TSHZ3, ZNF106, HCFC1, LBR, TOPBP1, ATP2A2, PABPN1, PARP2, ZNF207, MSL2, U2SURP, CWF19L2, BRD1, ZNF8, PAX3, INCENP, RMP64, SUZ12, IRS4, RBM18, FGA, KIFC1, SAFB2, NOSIP, H2AZ2, H2AC12, PSME3, CSNK1A1, ZC3H6, PUM1, SLC25A3, ORC2, XRCC1, THYN1, SLC25A6, PWP2, RNF169, RNF2, AATF, MROH8, WBP11, CHAMP1, KMT2B, PPIA, CALD1, PUS1, SRSF11, CDK7, ZNF740, TAF15, EGR1, JADE3, WASL, DEPDC1, NKAP, CDC7, ZFP64, PQBP1, ZNHIT6, FXR1, NECAP2, TUBB2B, CDKN2AIP, FOXA1, ZNF629, DHX57, ZNF512, TICRR, DDX18, RB1CC1, XPA, SIX4, TFAP2C, KIF4A, ASTE1, MINK1, PHF21A, ERCC5, GTF2I, SENP6, FOSL1, DDX42, MBD1, BRD4, SEC22B, SF1, PRRC2C, STAU2, ZG16B, PKM, CDCA7L, CDCA8, PEG10, CDK9, YY2, PIAS2, KRR1, BAZ2B, YTHDF2, ASCC3, H1-10, PRPF3, ZNF281, PCCA, HNRNPC, PLP2, CCAR1, HMGB3, SPAG7, GABPA, SEC63, ARHGAP8, MIDEAS, FOXK1, SPRTN, RFX7, BRIP1, GTF3C2, KLF12, POGZ, RBM20, TUBA4A, SKP2, NUCLEOLIN, SARNP, DCUN1D5, PDLIM5, RPL38, ZEB1, TWNK, CHAF1A, STAU1, LRIF1, CHD1, NOL7, MED1, RNF168, LSG1, TIMM44, DNAJC21, ASXL2, FABP5, LEF1, RNF113A, HNRNPM, MPG, SELENOH, GIGYF2, RAD54L, ECT2, ORC1, USP48, HSPD1, THRAP3, COL6A1, BRD3, BCL11B, DSN1, WDR76, CELF2, CCDC7, KHDC4, ZNF121, ARG1, BRCA1, PHRF1, SMARCA5, ZC3HAV1, SRRM2, ZSCAN21, WDR55, SLC25A11, DBF4B, HSPA5, ATAD2, NOMO3, TMA16, MECP2, RAB14, CXXC4, DNMT1, NOP2, WDR43, HAL, BCL11A, FKBP4, RNMT, PAX2, SRPK1, LUC7L3, ABCF2, HDAC2, NOL8, CIRSR, PCMT1, CDC73, BPIFA1, ZNF644, TRPS1, REXO4, SCAMP2, RBMX, ORC6, ORC5, NFIB, YWHAQ, SMARCAL1, RIOX2, ZNF609, MSL3, HNRNPA1, SCAF4, CSTA, PARP1, MORF4L2, NAT10, PHAX, RECQL5, TOP1, NAB1, WDHD1, PCF11, NUCKS1, ESCO1, DNAJC8, HOXA4, HOXB6, RAB11FIP5, ELAVL1, CXXC1, HOXA9, DDX31, TCF7L1, MPO, CDC20, TKT, MRE11, PCNP, RAD51C, EYA4, SFMBT2, ORC4, ESCO2, CHEK1, JUP, ANLN, LGALS7, FUBP1, PHF2, RAB2A, EMD, PDIA3, ATF7IP, NIFK, ARF1, GTF2B, EPHA1, MAGOHB, PIMREG, FOXK2, MYC, KPRP, AHCYL1, CNN3, PPIL4, GPATCH8, VDAC3, VRK1, RANBP1, USP36, BUD13, SNRPD2, PHF6, BAZ2A, CD2AP, TF, SP5, ABR, CTR9, CCNB1, U2AF1, SMN1, MTBP, ZNF217, ZSCAN29, APBB1, LIMA1, ZNF638, TTF2, AFF1, PPME1, FAM204A, SUPT6H, KIAA1958, CCNA2, TBCEL, HNRNPUL1, CCDC137, EP400, KAT6A, SLX9, MLH1, AZGP1, PDLIM7, SNCA, ZNF592, VDAC2, APOB, TCOF1, HIC2, CENPU, BOP1, CPSF7, XPO5, HMMR, TGM3, SMR3B, KLK13, BAZ1A, HLA-B, PRDM15, ERCC6, SBNO1, ASF1B, PLEC, KIF20B, MSH3, MELK, ELOA, GATA2, BCORL1, PRDM16, PSME3IP1, KMT2A, NUMA1, PTBP3, COQ8A, RFXAP, RPS6KA5, SENP5, CFDP1, PAPOLG, NSD1, RP9, ZSCAN20, PKP1, SGO2, HASPIN, PHF14, CHD6, ARL15, SET, SRBD1, ITGB1, PGRMC1, RAD51AP1, GAPDH, EHMT1, NFIA, EIF4H, FMR1, BCLAF1, ZKSCAN4, C1orf52, DSC3, ABCF1, GSPT1, C1QBP, A2ML1, MAPRE1, ARID4B, TCEANC2, PRDX2, RIF1, CDK11A, HDGFL3, E2F6, ERCC3, CHD7, BAHCC1, KPNA6, USP42, WDR36, TUBB4A, HNRNPD, H3-3B, ZBTB21, CPSF3, MDN1, CENPC, ANP32E, TRMT10C, HELLS, PRPF4, DHX9, TPR, TBL3, TAGLN2, RRP7A, MYH9, VEZF1, URB2, L3MBTL3, DONSON, SETD2, CBX3, DENND6A, API5, KDM3A, BAZ1B, YTHDF1, KIF23, TUBB, HMGB2, CCDC102A, KHDRBS1, GTF2F1, LAMB1, RCL1, GEMIN4, UBAP2L, EN2, MARCKS, TTN, ARHGAP11A, ZNF280B, AP3D1, CWC22, EHMT2, GPATCH4, TCF20, SMARCAD1, AMOT, DCLRE1A, PRRC2B, CREB1, ZNF830, GTF2E1, URB1, MEN1, FBL, ZNF250, COIL, H2AC20, NSD3, AUNIP, PRH1, KLF10, HDX, SUGP2, ERICH1, GTF2E2, UNCX, MPHOSPH8, PSIP1, CCDC106, SLFN11, HNRNPR, DIDO1, DDX55, INTS13, GNL3L, TFDP1, KNOP1, KPNA3, PSPC1, PNMA8A, CHTOP, CACUL1, LAMP1, LENG1, KLF4, ODF2, CUX1, CREG1, KIAA1586, PLK1, DHX36, SRPK2, RSBN1, CREM, RPS3A, LARP1B, GSDMA, PRP4K, CCDC43, DCAF13, TFAP2A, SLU7, ITCH, PRPF18, TAF3, OCRL, CCDC59, PNN, EBF3, DSG1, ATP1A1, UBE2M, ZNF451, HP1BP3, C9orf78, PRR12, PAK2, KIAA1671, NELFA, NUDC, CASP14, NFATC2IP, TFAP4, PDS5A, HGSNAT, MTA2, ZBTB40, KIF20A, SIX6, GPR50, CLSPN, TIGD2, PRPF31, GOLT1B, ZNF189, CDC40, ZBTB44, PPP1R12A, AHCTF1, TOP2A, ZBTB8A, ZNF280C, IK, ZNF318, MBTD1, PPP1CC, SLX4IP, S100A14, CDC27, XPO1, PAF1, TRAP1, KDM5A, SNRPD3, GATA6, SYF2, DOCK7, VKORC1L1, RB1, PHF8, PLAGL2, CYB5R3, SKI, BCOR, ZNF777, PHF3, MRPS31, UPF3B, CPNE3, ARL6IP4, RADX, CBX2, SRRM1, NCOR1, EDF1, SETD1A, HOXB8, PINX1, CISD2, IGL, CSE1L, CORO1C, RBM34, TMX1, ZFP37, RFC2, ZMYM2, MORF4L1, NOC3L, CWF19L1, EPS15L1, HMCES, SNRPA1, NSL1, XPC, SF3A1, GCN1, NFIL3, NSRP1, TWF2, RHEB, MED23, NOP56, CWC25, PRC1, SCAMP3, TFAP2D, ORC3, POLD3, ASH1L, GGH, SMNDC1, KDM4C, DLX2, SCGB2A1, KPNA4, TDRP, EIF4B, RPS8, ZNF691, CDK12, TRIR, SRP54, ZSCAN25, ZC3H18, ZNF711, MYO6, LYZ, BYSL, SNRPN, PHF10, MLLT1, NCCRP1, HNRNPF, SH3D19, NOL10, LSM14A, ZNF536, TWIST2, AASDHPPT, RPL18, RBM33, GATAD1, CBX6, SOX11, POLR1F, RBM15, ZBTB10, QSER1, H4C8, PDS5B, SFPQ, CCDC138, FANCI, EIF5A, POLDIP3, RPL22, TCF12, GATA4, SPAST, RBM26, CDCA5, AHNAK, YJU2, PMS1, RLF, CMSS1, APTX, PPP1R10, USP3, SYNRG, MATR3, CTNND1, RUVBL1, TPI1, ALYREF, CAV1, NBN, ESS2, CLINT1, RBBP6, PRRX1, FLI1, BOD1L1, TMPO, SLC4A1AP, UIMC1, PSMA6, PBRM1, GTF3C5, TXN, ZBTB9, FHL1, EIF3C, LAS1L, ZBED5, AFF4, S100A7, TFIP11, SRFBP1, RITA1, KDM3B, KIF2C, PUF60, SALL1, DHX30, NPAT, HNRNPA0, RRP1B, ZC3H4, CENPB, WRN, FOXM1, RCC2, PRPF40A, FKBP8, PKDREJ, HMGA1, POU3F4, SMARCA1, MCM10, BTAF1, WARS1, TBX3, HOMEZ, NOC2L, TRMT1L, SNRNP200, CCT3, MORC2, ZBTB7A, UTP25, CDCA2, KHSRP, PC, BCL9, MAP7D3, STRBP, SMYD1, ONECUT2, CCT8, RECQL, PITX2, SRP14, INTS12, PES1, SYMPK, RRP15, RBBP7, OTX2, THOC2, DDX41, SCML2, ZBTB4, TUBB4B, GTF2F2, POP1, UBTF, UHRF1, MSH2, ATF3, EXOSC10, HDGFL2, RPL19, ARHGAP19, KDM2B, PALB2, TFAM, CEP170, KDM2A, LDB1, SNCB, DACH1, ZNF516, C11orf58, DKC1, CASZ1, HPF1, RPL11, DSP, VAPA, HAT1, DNAJC17, HOXD13, TASOR2, PPIG, BARD1, SMARCC1, UPF1, LMO7, PRDX1, SUPT5H, LEO1, ANXA2, S100A8, FAM50A, ANKRD11, HOXA6, PIAS1, SPTBN1, CCDC174, NOL6, ANXA1, LSM14B, ZNF362, PDX1, ZNF224, BHLHE40, YLPM1, CHD4, ZMYM4, RACGAP1, SSBP2, CDYL, NASP, STMN2, ZC3H11A, HSP90AB1, USP7, NFIX, INTS3, DDX3X, RAB11A, ELP4, RAB10, AHDC1, CHD9, ZBTB46, NOLC1, HOXA5, WIZ, DLX6, ZNF687, NKX3-1, CUL7, TET1, MCCC1, RRP12, CEP55, FOXL2, RAN, RPL35, POLA1, IDH3A, RPA1, TUBB6, NUFIP2, HOXA10, ZBTB33, DEPDC7, DHX15, VBP1, TAF4, BRD2, GSTP1, SERPINB12, RPL9, NIPBL, DDX46, RMI1, WDR25, G3BP1, ZFX, ZNF655, RBM28, ZNF296, AQR, LYPLA2, ZBTB35, MNX1, BLM, UBB, MAP7, FIP1L1, ZNF746, UBAP2, PPP4R3A, MCPH1, BRCC3, CIZ1, PRDM5, SART1, RBMX2, BPIFB1, PCBP2, ZNF618, MARCKSL1, LOXHD1, ENO1, JUNB, FRA10AC1, XRCC5, HDGF, MAU2, RPS19, MAZ, PHC2, CWC27, PEBP1, ZFC3H1, CENPO, EMX1, STAMBPL1, SEC61B, SMARCA4, FOXD2, RAD54B, KRI1, VRK3, SEC61A1, FSAF1, ASH2L, SAV1, HNRNPA2B1, ALX1, AGFG1, HNRNPH3, CALML3, RFC4, PTPN13, DIS3, LRCH2, ZFR, JARID2, E2F3, CLTC, PKN3, GTF3C4, U2AF2, IKZF2, CHD3, GZF1, SCNM1, PPIL2, LYAR, CDX2, SUGP1, SAMD1, USP14, TDP2, AURKA, TERF1, ZMYND11, NOP58, ZNF174, RXRA, KDELR1, SMCHD1, GATAD2A, SLF2, RPL3, NACA, TBX1, POU2F1, SHPRH, RBM14, ZNF35, TRIP12, FUS, RBM19, BAIAP2, HLTF, UTP3, MSL1, MDC1, TUBA1B, HEY1, MSX1, SPEN, TTC9C, JPT1, SERBP1, CENPV, DDX17, SLTM, RBM17, GTSE1, KPNA2, TCERG1, PRRC2A, RPL14, KDM8, ZSCAN22, HBS1L, ZSCAN30, PSMB6, SPTY2D1, SNX9, RPS2, PCM1, JUN, FLYWCH1, CENPT, VAPB, DSC1, SRPRA, RRP1, SYTL4, TUBA1A, RPS13, GNL2, EYA3, S100A6, SSRP1, FBXL19, HSP90AA1, DDX24, GPATCH1, SART3, ZCCHC17, BRD9, PRKDC, HOXA3, RPP38, RBM23, HNRNPU, SF3B3, MRNIP, DLX1, TENT4B, CHD2, RPL24, DDX5, ZC3H14, PPHLN1, LCN1, EXOSC9, RBM12B, SDE2, MRGBP, RAI1, ZNF48, PIAS4, DDX21, DHX40, DDX27, NUP153, RBM22, UTP18, PRKRIP1, RPL7A, RBM6, HOXD8, RPL4, MGA, GTPBP4, GLYR1, EIF4G1, ZBTB41, AURKB, AP3S1, POU3F1, CECR2, ATAD5, GPATCH11, NELFE, SPART, INTS10, ZEB2, YAP1, CCDC86, EIF5, AFDN, NKRF, EIF4A2, SFSWAP, PAXBP1, GPKOW, FNBP4, GPALPP1, ICE2, ERH, NSUN2, RBM41, SBSN, LIN9, SF3B2, SH3GL1, TIMM50, ATF7, YTHDC2, NR2F2, RPS25, LUZP1, MSH6, KLF3, OPRM1, CTTN, SNW1, GTF3C1, PPP1R2B, RBM39, NSD2, KIN, HJURP, CAPZA2, DNTTIP2, NFRKB, PIP, RAD54L2, MAX, SHROOM2, DHX8, HNRNPL, LSM4, CSTF2, CTCF, SYNGR2, RREB1, PAXIP1, TMEM263, EME1, CTSD, NVL, ITGB3BP, ARID3B, RGPD3, SOX21, ZMYM1, VAMP5, WAC, NID1, ACTB, MUS81, RAB7A, PRDM2, NKX2-5, CGGBP1, RSL1D1, BUB3, CHERP, UCHL1, ZNF24, CC2D1A, TRIP13, EIF3D, IWS1, MPHOSPH10, CENPP, NUSAP1, TOP2B, L3MBTL2, ZRANB2, GANAB, MIS18BP1, RANGAP1, HNRNPH1, GATAD2B, ALKBH3, SURF6, LUC7L, CREB5, ACTMAP, SERPINA1, KIF18A, APOA1, ZNF622, MNAT1, RAD18, PDAP1, ZNF623, DEK, ZNF512B, ZNF280D, ZFHX4, DMAP1, UTP14A, MORC4, ARCN1, MSX2, CLASRP, RSBN1L, GTPBP1, MYSM1, JUND, RAB6A, HOXC9, ITGA3, SMARCD3, BMS1, ATF2, JADE1, PDCD4, ACACA, BLMH, STEEP1, HMGN3, ZKSCAN1, GTF3C3, CCNT1, ZNF652, PIGR, CEBPZ, FAM32A, NPM1, PCYT1A, MBD4, POLR2A, RBPJ, BRIX1, H1-2, KDM4A, WDR48, ISG20L2, HDLBP, CBX8, KIF18B, CDK13, MYH1, RPS6, TOP3A, ZNF768, LASP1, MTF2, EXO1, ZGPAT, ESF1, CHD8, HMGA2, NOP14, WAPL, FEN1, JRKL, LIG3, FTSJ3, MUCL1, ZCCHC9, HNRNPK, CPSF6, SURF4, LTF, HACD3, JMJD1C, MYBL2, PPP1R26, SATB2, RAB5C, RFC3, ALKBH2, DLX5, DHX37, PHF23, C1orf35, FRG1, LCOR, MTDH, ATRX, CENPQ, WDR70, SP2, ACIN1, SIX1, IRF2BP2, HTATSF1, HMGB1, PPP1CB, SUDS3, POLR3F, ZDBF2, NR4A3, MKI67, PIAS3, AP5Z1, MVB12A, NUDT21, HSPA6, ALX4, ZXDC, C12orf43, YEATS2, ABT1, YY1, DHX38, ZNF518B, FOXJ3, TSR1, ZBTB18, ZMAT2, NFATC1, TAF1, HBB, RFC1, TFCP2, ARNT, SRP68, TGIF2, TASOR, TAF6, DHX16, RPS14, TEAD1, RRP36, LHX4, HOXB4, FBRS, SPINDOC, CALML5, MEPCE, ELF2, FLNA, HNRNPAB, ZCCHC12, PCBP1, NKX2-4, ZYX, PRPF6, DCD, TTF1, VIM, PRCC, NR2C1, LENG8, SYNCRIP, CHD1L, HNRNPA3, CBX4, YTHDC1, HIRIP3, PARG, ZMYM3, PRDX4, RPRD2, RBM27, UTP11, EDC3, SON, S100A9, LRRC59, DDX54, ISL2, HSPA1A, SCAMP1, RAVER1, XRN1, CDC6, SCRIB, DDX50, ELL, CHLSN, TRIM33, SIM1, WEE1, ZNF3, LRWD1, DDX52, CAT, WDR3, KDM4B, NOM1, RANBP2, ARID3A, ZNF391, SAP30BP, KAT7, HSPB1, ZNF148, PFKP, ZC3H15, NKX6-1, SLC25A5, CDC5L, RBBP5, BUD31, EOMES, GATA3, C1orf174, TCEA1, DDX56, NFIC, MYBBP1A, MSANTD3, HCFC2, OGT, KIF22, NONO, XAB2, CMTR1, IFI16, PNISR, RTF1, IGBP1, SCMH1, CPA4, ADNP, CHMP4B, DBF4, SIN3A, CMAS, IPO5, RAB1B, ZNF292, YARS1, SAFB, MED26, SF3B1, GNL3, NPM3, ILKAP, MAP4, ZNF384, GTF2A1, MIF, ALDH1A3, TARDBP, SETX, BEND3, PITX1, MIS18A, SCAF11

Column: 41467_2021_27722_MOESM3_ESM.xlsx-S9_6IP_Categories-Unnamed_1
Caption: Supplemental data 1
Genes (727): DDX3X, MPHOSPH10, HNRNPU, H2AZ2, SNRNP70, SRP72, EIF3D, USP10, SYNCRIP, SF3B3, CCT6A, HNRNPK, MKI67, CDYL, PRP4K, SRSF5, PRRC2A, KNOP1, MUC5AC, RPS24, ZNF317, ARPC3, GRSF1, HMGB2, SNU13, HNRNPLL, CMAS, LYAR, PLRG1, TUBA1A, RPS29, MATR3, LTF, WDR55, PABPN1, DHX8, RRS1, CDK13, DDX47, HSP90AB1, RPL24, NCAM2, MSN, RPL3, TUBB, EIF3L, NOC2L, GAR1, PHF6, ZNF668, RAN, ABCD3, MCM5, RRP12, H1-4, TASOR2, RUVBL1, EIF2AK2, DMBT1, TENT4B, ACTN2, RPS18, EMG1, ILF2, PARP1, RAB14, MTA2, NOL10, KRT18, IGL, SF3A2, SPTY2D1, PCBP1, HP1BP3, DDX6, MFAP1, NCBP3, RTCB, RAB1A, EPHB6, RNF2, WDR46, C11orf98, WDR3, RFC1, UTP3, PRPF19, HIC2, XRCC5, PPP1CC, SMCHD1, RAI1, RBBP6, PCNA, DEK, CAD, TARS1, RPL28, ZFR, TUBA1B, PSIP1, PUF60, NIFK, REXO4, PTPRC, APOBEC3B, SNRPF, PGAM1, CHLSN, EIF6, NUMA1, RPL36, NOP2, UTP15, RALY, HNRNPH3, DCD, RPL14, MYH9, DDX54, GNB2, SUZ12, BCLAF1, NVL, TGM3, CASP14, RPL26, SF3B2, GPATCH4, C1orf35, BAHD1, CTCF, NKAP, CALML5, HNRNPF, RPL38, PEG10, PARP2, FABP5, UTP23, RNPS1, RPS11, S100A8, ZNF326, CCDC137, EIF4A3, MYBBP1A, GNL3, ZFX, PNO1, BOP1, BBX, FAU, FKBP4, GAPDH, RPL9, SPOUT1, NOP10, JUP, CCT8, PPIA, RPL5, S100A7, MND1, TET1, AHDC1, ZNF48, KARS1, HEATR1, SLC25A6, BRD9, RPS15, SMARCA5, LLPH, HNRNPAB, ZNF207, MAP4, RPL23, CENPV, RPL10, ILF3, EPPK1, TUFM, RPS27, SAP18, LBR, SNRPD2, RPS13, TCP1, SLTM, NUCKS1, HNRNPH2, H4C8, RPL27, CCT3, GZF1, NKRF, HDAC2, RCL1, ZBTB11, NOP58, PPIG, RPS3, DDX5, RRP15, FXR1, DDB1, POLR1F, PRMT1, PCBP2, POP1, PHIP, HNRNPDL, U2AF2, ZNF280C, STRAP, DNAJB6, USP7, CHERP, NPM1, ZSCAN21, PSMD11, RPS19, H3-7, RSBN1L, RBM19, SART3, WDR75, PFN1, FIP1L1, DHX36, SP110, NPM3, RPS12, ALYREF, TOP2B, NCOA5, GNAI3, DNAJC21, SFPQ, NHP2, CBX3, RAC2, SRRM1, RPL37A, BRD7, KPRP, RPS21, SNRPA, RPL32, RTRAF, G3BP2, ZNF324, BUD31, ANXA2, STRBP, STAU2, CWC25, SRSF6, NXF1, DDX52, TSLIG3A, ATRX, YBX1, SNRPE, WDR74, CDCA8, SUPT16H, AKR1B1, GLYR1, PRPF40A, SNRPD3, SENP3, AKAP17A, HSPA1A, RPL19, PRPS1, RPL35A, DDX24, HSP90AA1, PDCD11, BRIX1, BAZ2A, TPX2, UTP18, SNW1, RBM25, PINX1, NOL7, RBM15, CFL1, RBM28, HNRNPA2B1, RPN1, MTREX, DIMT1, EPRS1, FMR1, NSA2, LIMA1, CCDC86, RPS9, HSPA5, DDX21, CORO1A, RPS26, ZCCHC7, USP36, PABPC4, DHX37, RPS3A, MYL2, RPL10A, RPS20, UTP11, RBM15B, EIF3A, BANF1, RRBP1, RPS2, ZBED4, SART1, DSC1, ADARB2, SCGB2A1, RCC2, YWHAG, UHRF1, GTPBP4, MACROH2A1, PLEC, CBX8, CCT4, EIF3C, RPL7, CDC40, H1-10, ZCCHC9, RPL26L1, LARP1, RSBN1, PRRC2C, SND1, DSG1, PTBP1, INCENP, RBBP4, ZC3H15, RPL36AL, HNRNPA3, UTP6, TICRR, PRPF3, PPIL1, SRSF11, NUCLEOLIN, SRSF4, KIF23, EIF4A1, PRKDC, HNRNPH1, CLTC, SNRPG, C1QBP, AATF, AURKB, RPL35, NONO, ATIC, RPLP1, RPS16, NOP53, YTHDC1, LUC7L2, RBM8A, RAP1A, BRD4, MCM3, HSPA6, CEBPZ, ADARB1, CENPC, ZNF593, RBM39, GTF3C1, RPS6, NLE1, H2AC12, RPL12, HSPA8, RPS28, EIF2S3, RRP9, HNRNPC, FSAF1, FBL, ECM1, FTSJ3, CCT2, AP2M1, ABCF1, FBLL1, H1-0, RPL36A, RPL18A, RUVBL2, SRSF7, NGDN, U2AF1, AZGP1, ZC3HAV1, APOBEC3C, SRSF2, ESCO2, DARS1, RACK1, RPS25, NCCRP1, PGK1, TPI1, ZNF800, SLU7, RPS10, SLC25A5, CLIC4, PKP1, SAFB2, MED19, CMSS1, RBM12B, KRR1, HNRNPA0, UTP14A, PPP1CB, SF3B6, TAF15, RIOX1, RPL27A, DDX10, SAFB, DCAF13, EIF4B, XRN2, MEPCE, SSRP1, NCBP2, PFKP, DDX23, MCM7, RSL1D1, EBNA1BP2, MYO1C, NOC4L, TRA2A, SRSF8, DDX1, NKAPD1, RBM14, NOP16, SNIP1, YBX3, HNRNPR, CHD4, FEN1, EFTUD2, ZNF770, SNRPN, EIF2S1, MRTO4, ZNF512, ZNF384, IFI16, DDX31, EEF1G, TOP2A, EIF3I, NACA, ABCF2, RPS7, SNRNP40, RPP38, PPAN, PGAM5, AHCY, TTF1, DHX30, TCOF1, CWC22, RPL29, SERBP1, LCOR, TSR1, PES1, RPF1, RPL13, TOP1, FRG1, NOP56, RPSA, PAK1IP1, VAMP5, ZCCHC17, RBM22, PWP2, LYZ, FCF1, RPS5, NAT10, PHGDH, ENO1, RPL8, DNTTIP2, KHDRBS1, C1orf174, DSP, DDX46, RPL7L1, STAU1, PREP, RPS17, HNRNPM, UBA1, PHF3, DDX56, G3BP1, XAB2, ACTB, ZC3H11A, NOL6, RPL11, NOC3L, EIF5A, DHX9, DDX17, CBX4, PRDX1, SUV39H1, WDR12, RRP1, RBM4, DNMT1, THOC2, NUDT21, BUB3, GNL2, ACTC1, LDHA, ZC3H18, VARS1, IMP3, THOC6, SON, RPLP0, RAB7A, TBL2, EIF5B, NSUN2, KPNB1, PKM, PIP, SEC61B, TARDBP, XRCC6, CPSF7, DKC1, THRAP3, TUBB4B, DNAJA3, SRP9, TUBA1C, ESF1, LMNA, KRI1, RPL4, SNRPA1, RBM34, TARBP2, MBD2, NOL11, PPIB, IGF2BP1, HNRNPL, CDK12, IMP4, DDX41, SRPK2, AP2B1, RPS27A, MAK16, SRSF9, NSD2, EIF3F, HNRNPA1, H3-3B, NUSAP1, RBMX2, BAZ1B, ZNF616, SBSN, DDX39A, CBX5, RPS23, NOM1, SURF6, SNRPB2, MYH6, DDX18, KIF22, VDAC2, UTP4, DDX50, CDC5L, RPL23A, LCN1, PPP2R1A, H3C1, SNRPC, ZNF644, RPL22, ALDOA, RPF2, UPF1, RPS4X, TKT, UBE2V2, MORC4, MPG, GNL3L, NCBP1, MOV10, PRPF8, H1-2, RBMX, RBMXL1, SNRNP200, HNRNPUL1, PA2G4, FUS, PAICS, EEF1A1, ASNS, RPL6, PNN, LUC7L3, PPAN-P2RY11, TUBB8, DYNLL1, COIL, RSL24D1, BTF3, H3C15, ARG1, NIP7, SRPK1, RRP8, ZRSR2, DDX27, RPL7A, TLN1, YWHAZ, RPS14, RRP7A, CCDC12, SNRPD1, SRP14, FXR2, LARP7, C19orf53, U2SURP, TBL3, RPL13A, KRT6B, WDR43, RPL21, PABPC1, SRRM2, PRR4, PSMC3, AHCTF1, ISG20L2, H1-5, YWHAQ, PWP1, BMS1, CCDC59, NOP14, RPL34, RPL18, HMGB1, TRA2B, RPA1, EIF3B, WDR36, PIGR, NOLC1, HNRNPUL2, NMNAT1, ACIN1, RPL17, CHTOP, CDCA2, ERH, DHX15, RPL30, ELAVL1, FLYWCH1, RRP1B, ALDH18A1, SRSF1, AQR, RBBP7, SRSF3, RPLP2, IGF2BP3, KMT2A, PUM3, RPL31, ZMYND11, PRPF4, RPS8, CDYL2, RPL15, RARS1, SRSF10, ARF1, HNRNPD, EEF2
